Source: Rummagene, which extracts columns of genes from supplementary tables. Genes are given as human symbols even where the study used another organism, and not in the table's order.

Genes (50): ECE2 SHC1 SEMA6A PDGFA PRKACA ADAM19 GNAI2 NCK2 ADAM15 ABLIM1 NRP1 PRKAR1B BAIAP2 NFATC2 PAK6 SEMA4D RGS3 PIK3CA ABLIM2 PRKCH PLXNA2 PRKCA AKT3 PXN ADAM8 EPHB2 ADAMTS7 SEMA3B AOPEP ADAMTS2 PDGFB SRGAP3 AKT1 NFATC1 PAPPA SEMA4C SEMA6C GNB1 HRAS SEMA3F EPHB6 ADAMTS13 GLI3 PRKCE NTRK1 GNB2 GLIS1 ADAMTS4 ERBB2 ITGA3
Column: acel0013-0360-sd10.xls-Sheet0-Symbol
Caption: of 216 pathway members (23.1%) differentially methylated in at least one intragenic site (Table **S7**)  Table S7 Differential methylation of axon guidance genes

Paper: PMC3954952
